Paper: PMC7658576
Gene lists read by software from the paper's tables and supplementary files (Rummagene). Names were converted to human gene symbols, whatever the organism studied; row order is not kept.

Column: main.nxml--Gene_Symbol
Caption: the genes in the prognostic gene signature involved glycometabolism, lipid metabolism, and vitamin metabolism (**Table 1**)  Functions of the Genes in the Prognostic Gene SignatureSLC2A1PCSK9KLABCC2CAV3TCN1CDKN3FFAR4CYP2F1SCN1ACYP4B1TK1TFAP2A
Genes (13): ABCC2 CAV3 CDKN3 CYP2F1 CYP4B1 FFAR4 KL PCSK9 SCN1A SLC2A1 TCN1 TFAP2A TK1
